Paper: PMC3632778
Gene lists read by software from the paper's tables and supplementary files (Rummagene). Names were converted to human gene symbols, whatever the organism studied; row order is not kept.

Column: fphar-04-00040.nxml--Gene_locus
Caption: skewed distributions that track with clinical characteristics. These two approaches are outlined in Figure **1**  Summary of published cystic fibrosis pulmonary modifiers8.1AH8.1MHC11p1319q13A1ATABCC1ABOACEADRB2AGERAGTR2AHRRC3CD14CDH8CEACAM3CEACAM6CFBCLCN2DCTN4DEFB1DEFB4EDNRAEEA1FCGR2FUT2FUT3GCLCGSTM1GSTM3GSTP1GSTT1HFEHLAHMOX1IFNGIFRD1IL8IL-10KRT8/KRT18KRT19MASP-2MBL2MIFNOS1NOS3PPP2R1APPP2R4SCNN1BSCNN1GSERPINA3SFTPA1SFTPA2SLC8A3SLC9A3SNAP23TGFB1TLR4TLR5TNFATNFR1
Genes (53): ABCC1, ABO, ACE, ADRB2, AGER, AGTR2, AHRR, C3, CD14, CDH8, CEACAM3, CEACAM6, CFB, CLCN2, CXCL8, DCTN4, DEFB1, EDNRA, EEA1, FUT2, FUT3, GCLC, GSTM1, GSTM3, GSTP1, GSTT1, HFE, HMOX1, IFNG, IFRD1, IL10, KRT19, MASP2, MBL2, MIF, NOS1, NOS3, PPP2R1A, PTPA, SCNN1B, SCNN1G, SERPINA1, SERPINA3, SFTPA1, SFTPA2, SLC8A3, SLC9A3, SNAP23, TGFB1, TLR4, TLR5, TNF, TNFRSF1A
